Source: Rummagene, which extracts columns of genes from supplementary tables. Genes are given as human symbols even where the study used another organism, and not in the table's order.

Genes (5): CYP4F2, KCNA3, KISS1R, LILRA5, ZC3H12D
Column: 41598_2025_Article_4707.nxml-Table_2-Gene

Genes (2229): A4GALT, AASDHPPT, ABCB10, ABCD3, ABCE1, ABCG2, ABHD13, ABHD15, ABHD18, ABHD3, ABHD5, ABI1, ABRACL, ABRAXAS1, ACAD8, ACADM, ACAP2, ACBD5, ACKR1, ACP5, ACSL1, ACSL3, ACSL4, ACTL6A, ACTL8, ACTR10, ACTR3, ACVR1, ADAD2, ADAM10, ADAT1, ADCY8, ADD3, ADGRB1, ADGRD2, ADGRE1, ADH5, ADIPOR1, ADM, ADNP, ADO, ADRA2C, ADSS2, AEN, AFG2B, AGA, AGAP4, AGL, AGPAT5, AGPS, AGTPBP1, AHCTF1, AHR, AHSP, AIDA, AIM2, AIMP1, AIRIM, AJM1, AK1, AK3, AKAP11, AKAP19, AKIRIN1, AKIRIN2, AKR1C3, ALAS2, ALDH1A1, ALDH3A1, ALDH5A1, ALG13, ALG6, ALOX12, ALOX15, ALPL, AMD1, AMFR, AMIGO2, AMMECR1L, AMN1, ANAPC4, ANGEL2, ANK1, ANKHD1, ANKMY2, ANKRA2, ANKRD12, ANKRD27, ANKRD36B, ANKRD44, ANKRD46, ANKRD49, ANKRD55, ANKRD9, ANP32E, ANXA1, ANXA3, ANXA4, AOC1, AOC3, AP1S2, AP2B1, AP3S1, AP5B1, AP5M1, APCDD1L, APLP1, APOA4, APOBEC3B, APOL2, APOO, APPL1, APPL2, AQP1, AQP10, AQP9, ARF4, ARFGAP3, ARFGEF1, ARFIP1, ARHGAP12, ARHGEF1, ARHGEF16, ARHGEF3, ARHGEF37, ARID4A, ARL14EP, ARL4A, ARL6IP1, ARL8B, ARMC1, ARMC5, ARMC6, ARMCX2, ARMCX3, ARPP19, ARRDC3, ARRDC4, ASAP2, ASCC2, ASF1A, ASNSD1, ASPDH, ATAD1, ATAD3C, ATF1, ATF2, ATG14, ATG16L2, ATG4C, ATG5, ATG9A, ATOSA, ATP10D, ATP13A3, ATP2B1, ATP5ME, ATP5MJ, ATP5MK, ATP5PF, ATP6V1A, ATP6V1B2, ATP6V1C1, ATP8B4, ATR, ATRX, AUH, AZIN1, AZU1, B3GNT2, BABAM1, BACH2, BAG1, BAG3, BANK1, BARX1, BAZ1A, BAZ2B, BBOF1, BBS10, BBS2, BCAM, BCAS2, BCL2A1, BCL2L1, BCL6, BCLAF1, BCLAF3, BEND2, BET1, BEX4, BIRC2, BIRC3, BIRC6, BIRC7, BLNK, BLOC1S2, BLVRB, BMAL1, BNIP2, BNIP3, BNIP3L, BOD1L1, BORCS7, BPGM, BPIFA3, BRD1, BRI3BP, BRSK1, BSG, BST1, BTAF1, BTBD1, BTBD10, BTBD17, BTBD18, BTBD3, BTN3A2, BTN3A3, BTNL3, BTNL8, BZW1, C12orf75, C15orf40, C16orf86, C19orf33, C1D, C1QBP, C1orf174, C1orf52, C20orf141, C21orf91, C2CD5, C2orf69, C3orf38, C4BPA, C6orf120, C8orf76, C9orf40, C9orf78, CA1, CA2, CAAP1, CAB39, CACNA2D3, CAMK4, CAMP, CAPN7, CAPZA2, CARM1, CARMIL3, CASP1, CASP3, CASP5, CASP8AP2, CATSPERH, CAVIN2, CBLL1, CBX1, CBX3, CCAR1, CCDC117, CCDC186, CCDC28A, CCDC47, CCDC6, CCDC91, CCL21, CCL23, CCL4, CCL5, CCNC, CCND3, CCNDBP1, CCNG1, CCNG2, CCNT2, CCNYL1, CCPG1, CCR2, CCR3, CCR7, CCT2, CCT6A, CCZ1B, CD160, CD164, CD177, CD1D, CD200, CD24, CD247, CD28, CD3D, CD3E, CD3G, CD46, CD52, CD55, CD69, CD7, CD79A, CD81, CD8A, CD93, CDC23, CDC34, CDC42EP1, CDC42SE2, CDC50A, CDC73, CDK17, CDK2AP1, CDKN1B, CDKN1C, CDKN2AIP, CDX2, CEACAM6, CEACAM8, CEBPB, CEBPD, CEBPE, CEBPZ, CELA2B, CELF3, CEMIP2, CEMP1, CENPC, CENPK, CEP135, CEP192, CEP20, CEP57, CETN2, CETN3, CFAP20, CFD, CGGBP1, CGRRF1, CHAC2, CHAF1A, CHD1, CHI3L1, CHIC2, CHMP2B, CHMP5, CHORDC1, CHPF, CHST8, CHSY1, CHUK, CHURC1, CIAO2A, CIPC, CISD2, CKLF, CKS2, CLC, CLDN5, CLEC12A, CLEC12B, CLEC14A, CLEC1B, CLEC2B, CLEC2D, CLEC4A, CLEC4E, CLEC5A, CLIC2, CLIC3, CLINT1, CLIP4, CLK1, CLK4, CLPX, CLSTN3, CMC1, CMPK1, CMPK2, CMTM5, CMTM8, CMTR2, CNBP, CNEP1R1, CNIH1, CNIH2, CNOT6, CNOT7, CNOT8, CNPPD1, CNTNAP3, COA5, COMMD2, COMMD6, COMMD8, COMTD1, COPS2, COPS5, COX16, COX6C, COX7A1, COX7A2, COX7B, COX7C, COXFA4, COXFA4L2, CPA3, CPAMD8, CPD, CPNE3, CPNE7, CPOX, CPPED1, CPSF2, CPSF6, CPT1C, CR1L, CRB3, CRBN, CREBL2, CREG1, CRIM1, CRIP1, CRISP3, CRLF3, CRNKL1, CRTAM, CRTC3, CRY1, CRYBB2, CRYGC, CRYZ, CSF2RB, CSGALNACT1, CSGALNACT2, CSTA, CSTF2T, CTBS, CTDSPL2, CTNNAL1, CTR9, CTSG, CTSW, CUL3, CUL4B, CWC22, CXCL1, CXCL5, CXCL8, CXCR2, CXCR4, CYB5R4, CYBRD1, CYCS, CYP11B2, CYP1B1, CYP20A1, CYP2W1, CYP4F12, CYP4F3, CYSTM1, DAP, DBF4, DBI, DBR1, DCAF12, DCDC2B, DCK, DCPH1, DDHD2, DDIT4, DDN, DDX17, DDX21, DDX3X, DDX3Y, DDX5, DDX60, DDX60L, DEFA4, DEGS2, DEK, DENND2D, DENND4A, DENND5A, DENND6A, DERA, DFFB, DHRS9, DHX15, DHX29, DHX40, DKKL1, DLAT, DLD, DMRTA1, DMTF1, DMTN, DMXL1, DMXL2, DNAAF2, DNAJA1, DNAJA2, DNAJA4, DNAJB14, DNAJB2, DNAJB6, DNAJB9, DNAJC10, DNAJC3, DNTTIP2, DOCK10, DOCK11, DPCD, DPH3, DPM1, DPM2, DPY19L3, DPYSL2, DRAM2, DSC1, DSP, DUOXA2, DUSP11, DUSP5, DUSP6, DUX1, DYNLT3, DYRK2, DYSF, E2F2, E2F5, EAF1, EBAG9, EBPL, EDEM3, EEA1, EED, EEIG2, EFNB1, EFR3A, EGFL7, EGLN1, EID1, EID2, EID2B, EIF1AX, EIF1AY, EIF2A, EIF2AK1, EIF2S3, EIF3A, EIF3C, EIF3J, EIF4E3, EIF5A, ELANE, ELAPOR1, ELK3, ELOF1, ELOVL7, EMC2, ENC1, ENDOD1, ENOPH1, ENPP4, EOMES, EP300, EPB41, EPB41L3, EPB42, EPC2, EPHB4, EPN1, EPOP, EPS15, EPSTI1, ERAP2, ERBIN, ERFE, ERGIC2, ERH, ERLIN1, ERMN, ERO1A, ERV3-1, ESCO1, ESPN, ESS2, ESYT2, ETFRF1, ETNK1, ETS1, EVA1B, EVI2A, EVL, EXOC1, EXOC2, EXOC5, EXOC8, EXOSC8, F13A1, F2RL1, FABP2, FABP5, FAM110D, FAM117A, FAM13B, FAM169A, FAM174A, FAM194C, FAM199X, FAM217B, FAM220A, FAM241A, FAM3C, FAM8A1, FANCL, FAR1, FAS, FASTKD1, FASTKD3, FATE1, FAXDC2, FBXL3, FBXO33, FBXO44, FBXO6, FBXO8, FCER1A, FCGR2B, FCHO2, FCMR, FCRL1, FCRL3, FCRLA, FDX1, FECH, FEM1C, FFAR2, FGF17, FGF21, FGFBP2, FGFR1OP2, FGL2, FHIT, FHL2, FIS1, FKBP1B, FKBP5, FKBP6, FKTN, FLACC1, FLI1, FLVCR1, FMNL1, FMR1, FNBP1L, FNDC3B, FNDC4, FNDC8, FNTA, FOLR3, FOS, FOXJ1, FOXN2, FOXO3, FOXO4, FOXO6, FPGT, FPR1, FPR2, FSAF1, FUBP1, FUBP3, FUNDC1, FURIN, FUZ, FYTTD1, G2E3, G3BP2, GABARAPL2, GABPB2, GADD45A, GALC, GALNT6, GALNT7, GALNT9, GAPT, GASK1B, GATA1, GATA3, GBE1, GBGT1, GBP1, GBP3, GBP5, GCA, GCH1, GCLC, GDE1, GDF2, GDI2, GET1, GFM1, GFUS, GGTA1, GGTLC2, GID4, GIMAP2, GIMAP6, GIMAP7, GK, GK3, GLOD4, GLRX5, GLT8D1, GLUD1, GMCL1, GMFB, GMFG, GMNN, GMPR, GNA12, GNA13, GNAI3, GNE, GNG10, GNL3L, GNLY, GNPAT, GNPDA2, GOLGA4, GOLGA5, GOLGA7, GOLGA8A, GOLGA8N, GOLPH3, GOLT1B, GON7, GORAB, GP6, GPALPP1, GPBP1, GPCPD1, GPN3, GPR137B, GPR146, GPR160, GPR162, GPR171, GPR18, GPR183, GPR27, GPR34, GPR65, GPRASP1, GPT, GPX1, GPX4, GRAMD1C, GRINA, GRK1, GSAP, GSG1L, GSKIP, GSPT2, GSTM2, GTF2B, GTF2E1, GUCA2A, GUCD1, GUK1, GYPA, GYPB, GYPC, GZMA, GZMB, GZMH, GZMK, H1-0, H1-10, H1-2, H2AC6, H2AC8, H2BC21, H3-3A, H4C11, H4C8, HACD1, HACD2, HACE1, HAGH, HAGHL, HAMP, HAND2, HAPSTR1, HAT1, HAUS1, HAUS3, HAUS6, HBD, HBM, HBQ1, HBZ, HCAR3, HDC, HDGF, HDHD2, HDHD5, HEATR3, HEATR5A, HEATR5B, HEBP1, HEMGN, HEPACAM2, HERC2, HERC5, HERPUD2, HHEX, HIBCH, HIF1A, HINT1, HIP1, HK1, HLA-DPA1, HLA-DQA1, HLA-DQB1, HLA-DRB4, HLTF, HMBS, HMG20A, HMGB1, HMGCR, HMGN1, HMGN3, HMGN4, HMX1, HNRNPA2B1, HNRNPA3, HNRNPH3, HNRNPK, HNRNPU, HOXC4, HOXC8, HP, HPS1, HPS5, HROB, HSD17B11, HSF2, HSH2D, HSP90AA1, HSP90AB1, HSPA13, HSPB1, HSPBAP1, HSPE1, HYCC2, IARS2, IBTK, ICE1, IDO1, IER5, IFI27, IFI27L1, IFI27L2, IFI44, IFI44L, IFI6, IFIH1, IFIT1, IFIT2, IFIT3, IFIT5, IFNGR1, IFRD1, IGF2BP2, IGFALS, IGFBP2, IKBIP, IKZF5, IL13, IL13RA1, IL15, IL18R1, IL18RAP, IL1R2, IL1RAP, IL2RB, IL32, IL34, IL7R, IMPA1, IMPACT, INSIG2, INTS13, INTS2, INTS6L, IPO7, IQCC, IRAG1, IRAG2, IREB2, IRF2, IRF7, IRS2, ISCA1, ISG15, ISOC1, ITGA2B, ITGA4, ITGA6, ITGAV, ITGB3BP, ITK, ITLN1, ITM2A, ITM2B, IVNS1ABP, JAK2, JAZF1, JCHAIN, JKAMP, JMY, JSRP1, KANSL2, KAT2B, KATNBL1, KBTBD2, KBTBD7, KBTBD8, KCNA3, KCNE3, KCNF1, KCNH2, KCNJ2, KCTD12, KCTD18, KCTD9, KDM1B, KDM2B, KDM3A, KDM3B, KDM5D, KDM6A, KDM7A, KEL, KHDC4, KIAA0232, KIAA1614, KICS2, KIF2A, KIFAP3, KIFBP, KIR2DS2, KIR3DS1, KISS1R, KLC3, KLF1, KLF10, KLF3, KLF4, KLHDC2, KLHDC8A, KLHL15, KLHL2, KLHL5, KLHL7, KLRB1, KLRC3, KLRD1, KLRF1, KLRG1, KMT2E, KPNA2, KPNA5, KRABD4, KRCC1, KRT1, KRT15, KRT16, KRT23, KRT3, KRT77, KTN1, KYAT3, L3MBTL3, LACTB, LACTB2, LAIR2, LAMP2, LAMP3, LAMTOR3, LAP3, LAX1, LBH, LBR, LCLAT1, LCN2, LCOR, LCORL, LCP1, LDHB, LEMD3, LENG1, LENG8, LEPROTL1, LGALS2, LGALS3, LHFPL2, LHPP, LHX1, LIAS, LILRA3, LILRA5, LIMS2, LIN7C, LINGO1, LIPA, LIPT1, LIX1L, LMBRD1, LMNB1, LNX2, LOC730098, LPGAT1, LPIN3, LRIF1, LRRC47, LRRC71, LRRC75A, LRRK2, LRRN3, LRTM2, LSM1, LSR, LTB4R2, LTF, LTN1, LY6E, LY75, LY96, LYL1, LYPLA1, LYPLAL1, LYSET, LYSMD2, LYSMD3, LYZ, MAD1L1, MAF1, MAGEH1, MAK16, MALT1, MAN1A1, MAN2A1, MANSC1, MAP2K1, MAP2K4, MAP3K1, MAP3K7, MAP3K7CL, MAP3K8, MAP4K5, MAPK8IP2, MARCKS, MAST1, MATR3, MBD4, MBNL1, MBNL3, MBTD1, MCEMP1, MCL1, MCOLN1, MCTP1, MCUR1, MDFIC, MDK, ME2, MED29, MED4, MED6, MEF2A, MEFV, MEGF9, MEST, METAP1, METTL18, METTL21A, METTL23, METTL4, MFHAS1, MFN1, MFSD1, MFSD6, MFSD8, MGAM, MGAT4A, MGLL, MGME1, MIB1, MICU2, MIGA1, MIMS2, MINDY2, MINPP1, MIS12, MISP, MITD1, MKRN1, MLXIPL, MMADHC, MME, MMP8, MMP9, MNDA, MNMIP1, MOAP1, MOB1A, MOB1B, MOB4, MORC3, MORF4L2, MOSPD1, MPHOSPH9, MPO, MPP1, MRC2, MRFAP1, MRFAP1L1, MRPL1, MRPL13, MRPL3, MRPL32, MRPL51, MRPS28, MRPS35, MS4A1, MS4A14, MS4A3, MS4A7, MSANTD2, MSH2, MSL2, MSMO1, MT-ND2, MT-ND6, MT2A, MTERF3, MTF2, MTIF2, MTM1, MTMR6, MTO1, MTR, MUC8, MX1, MXI1, MYBL1, MYBL2, MYBPC3, MYC, MYL10, MYL4, MYL9, MYOD1, MYOM2, MYSM1, MZT2B, N4BP2, N4BP2L2, NAA16, NAA25, NAA40, NAA50, NABP1, NAE1, NAF1, NAIP, NAMPT, NAP1L1, NAPB, NARF, NARS1, NAT1, NCAPG2, NCEH1, NCK1, NCOA4, NDFIP1, NDUFA1, NDUFA5, NDUFB3, NECAP1, NEDD1, NEK7, NELL2, NEMF, NEU4, NFE2, NFIL3, NFKBIL1, NFU1, NFXL1, NGF, NHLRC3, NIBAN1, NINJ2, NIPSNAP2, NIPSNAP3A, NKG7, NKX2-5, NLRC3, NME4, NME8, NMI, NMRK1, NMT2, NOC3L, NOD2, NOG, NOL11, NOL8, NOMO3, NOP53, NOP58, NOTUM, NOXA1, NOXO1, NPHP3, NPIPB15, NPPA, NPRL3, NPTN, NR1D2, NR2C2, NR3C2, NRAS, NRBF2, NRGN, NRIP1, NSA2, NSMCE3, NSMF, NSRP1, NT5M, NTAN1, NTAQ1, NUBPL, NUDT1, NUDT19, NUDT21, NUMB, NUP107, NUP153, NUP35, NUPR1, NUS1, NUTM2B, NXT2, OAS1, OAS3, OASL, OAT, ODAD4, ODC1, OGFRL1, OGT, OLFM4, OLIG1, OMA1, ONECUT3, OPHN1, OPN3, OPTN, ORC4, ORM1, ORMDL1, OSBP2, OSBPL11, OSBPL3, OSBPL9, OSGIN1, OSTC, OSTM1, OTUD3, OTUD6B, OXCT1, P2RX5, P2RY10, P2RY14, P3H3, PABIR2, PABPN1, PAG1, PAIP1, PAM, PAN3, PANK3, PAPOLA, PAQR9, PARD6A, PARG, PARP8, PAXBP1, PAXIP1, PBX1, PCDH1, PCDHA10, PCDHB12, PCED1B, PCGF5, PCMT1, PCMTD1, PCMTD2, PCNA, PCNP, PCTP, PDCD1, PDCD10, PDCD4, PDCD6IP, PDE2A, PDE3B, PDE4B, PDHX, PDIA6, PDK4, PDP1, PDS5A, PDZD8, PDZK1IP1, PELI1, PERM1, PET100, PEX1, PEX12, PF4, PF4V1, PFAS, PFDN5, PFKFB3, PFN1, PGGHG, PGGT1B, PGLYRP1, PGM2, PGRMC1, PHETA1, PHLDA3, PHOSPHO1, PHOSPHO2, PI16, PI3, PICALM, PICK1, PIGB, PIGC, PIGF, PIGW, PIK3AP1, PIK3CA, PIK3CG, PIK3R1, PINK1, PINX1, PIP4K2A, PIP4P2, PITHD1, PITX3, PJA2, PKD2, PKIG, PKN2, PLAGL1, PLCB3, PLD2, PLEK2, PLEKHA1, PLEKHA4, PLEKHF2, PLEKHG5, PLEKHN1, PLGLB2, PLIN4, PLPP5, PLPP6, PLSCR1, PLVAP, PM20D2, PMAIP1, PNMA1, PNN, PNP, PNPLA8, PNPT1, PNRC1, POC1B, POGLUT1, POLE3, POLI, POLK, POLL, POLR1D, POLR2B, POLR2J2, POLR2K, POMZP3, POT1, PPA1, PPBP, PPDPF, PPID, PPIL1, PPIL3, PPIL4, PPIP5K2, PPM1B, PPP1CB, PPP1CC, PPP1R12A, PPP1R14D, PPP1R15B, PPP1R21, PPP1R8, PPP2CA, PPP2R5B, PPP2R5E, PPP3CA, PPP3R1, PPP4R1, PPP4R2, PPT1, PPTC7, PPWD1, PRAG1, PRDX2, PRDX4, PRDX5, PRELID3B, PRF1, PRICKLE3, PRKACB, PRKAR1A, PRKAR2B, PRKRA, PRKX, PRM2, PRMT3, PRMT6, PRNP, PROC, PROK2, PROSER1, PRP4K, PRPF39, PRPS2, PRSS22, PRSS33, PSD, PSIP1, PSMA4, PSMC6, PSMD12, PSMD14, PSMF1, PSMG1, PTAR1, PTBP3, PTCD3, PTCRA, PTER, PTGER2, PTGER4, PTGES3, PTGS2, PTMS, PTP4A1, PTPN12, PTPN22, PTPRC, PTPRU, PTTG1, PUS7, PVALB, PYHIN1, PYROXD1, QKI, QPCT, RAB11A, RAB11FIP2, RAB21, RAB22A, RAB28, RAB2B, RAB33B, RAB39B, RAB3IL1, RAB8B, RAB9A, RACGAP1, RAD21, RAD23A, RAD23B, RAMP1, RAN, RANBP2, RANBP6, RAP1B, RAP1GAP, RAP2C, RAPGEF6, RASA1, RASA2, RASGRP1, RASSF3, RASSF5, RAX, RAX2, RB1, RB1CC1, RBBP4, RBBP5, RBBP8, RBBP8NL, RBIS, RBM12, RBM12B, RBM18, RBM3, RBM38, RBM4, RBM7, RBMXL1, RBX1, RCAN3, RCHY1, RCN2, RCOR2, RCOR3, RCSD1, RDH5, RECQL, REEP3, REEP5, RELCH, RESF1, RETN, REV3L, REXO1, RFC4, RFK, RFWD3, RFX7, RGS10, RGS18, RGS2, RHD, RHOQ, RHOT1, RHOV, RHPN1, RICTOR, RIGI, RILP, RIN1, RINT1, RIOK1, RIOK3, RIPOR2, RIT1, RLF, RLIG1, RLIM, RMI1, RMND5A, RNASE2, RNASE3, RNASE4, RNF10, RNF11, RNF111, RNF123, RNF125, RNF13, RNF138, RNF139, RNF14, RNF146, RNF149, RNF166, RNF175, RNF182, RNF19B, RNF38, RNF44, RNFT1, ROGDI, ROM1, RP2, RPAP3, RPH3A, RPIA, RPL22L1, RPL24, RPL26L1, RPL27, RPL27A, RPL31, RPL34, RPL35, RPL36AL, RPL38, RPL39, RPL41, RPL7, RPL9, RPS11, RPS17, RPS24, RPS25, RPS4Y1, RPS6KA3, RPS6KB1, RPS6KC1, RPS7, RRAS2, RRM2B, RRN3, RSAD2, RSL24D1, RTCA, RTN1, RTP4, RUBCNL, RUNDC3A, RWDD3, RWDD4, S100A12, S100A8, S100P, S100PBP, S1PR1, SAC3D1, SACK1G, SACM1L, SACS, SAMD8, SAMD9, SAMD9L, SAMSN1, SAMTOR, SARAF, SATB1, SAXO6, SCAF8, SCML1, SCO2, SCOC, SCP2, SCT, SCUBE1, SCYL2, SCYL3, SDCBP, SDE2, SDHAF3, SDHD, SEC23A, SEC23B, SEC24B, SEC62, SEC63, SELENBP1, SELENOK, SELENOS, SELENOT, SELP, SEMA6C, SENP6, SENP7, SEPTIN12, SERINC1, SERINC5, SERP1, SERPINB2, SERPING1, SESN1, SESN3, SGK1, SGMS1, SGPP1, SGTB, SH2B3, SH2D1B, SH3BGRL, SH3BGRL2, SH3YL1, SHARPIN, SHISA4, SHLD2, SHOC2, SHPRH, SHQ1, SHTN1, SIAH1, SIAH2, SIDT1, SIGLEC1, SIGLEC5, SIMC1, SIRAL2, SIRPB2, SIRT1, SKIC3, SLAIN1, SLBP, SLC14A1, SLC16A6, SLC18A3, SLC18B1, SLC1A5, SLC22A15, SLC22A31, SLC22A4, SLC25A24, SLC25A32, SLC25A33, SLC25A37, SLC25A40, SLC25A43, SLC25A46, SLC25A47, SLC26A6, SLC26A8, SLC2A1, SLC2A3, SLC30A5, SLC35A1, SLC35A3, SLC35A5, SLC35B3, SLC37A3, SLC38A2, SLC38A5, SLC39A10, SLC39A6, SLC48A1, SLC4A1, SLC66A2, SLC6A19, SLC6A8, SLC71A1, SLC7A5, SLC9A6, SLCO4C1, SLFN11, SLFN12, SLFN5, SLIRP, SLK, SLPI, SLTM, SLU7, SMAD7, SMAP1, SMAP2, SMARCA5, SMARCAD1, SMC3, SMC4, SMCHD1, SMIM1, SMIM15, SMIM19, SMIM24, SMIM5, SMN1, SMNDC1, SMOX, SMS, SMURF2, SNAP23, SNAPC2, SNAPC3, SNCA, SNRK, SNRNP200, SNRPD2, SNRPG, SNX10, SNX14, SNX15, SNX2, SNX3, SNX30, SNX4, SNX8, SOD2, SOD3, SPAG1, SPARC, SPAST, SPDYE2, SPIN1, SPIN4, SPMIP4, SPN, SPOPL, SPPL2A, SPRED3, SPRR2B, SPTB, SPTBN2, SPTSSA, SPTY2D1, SRARP, SREK1IP1, SRFBP1, SRGAP2, SRGAP2C, SRGN, SRP19, SRP54, SRP9, SRPK2, SRPK3, SRRD, SRSF10, SRSF11, SRSF3, SRXN1, SS18L1, SSC4D, SSC5D, SSH2, ST13, ST6GALNAC4, ST8SIA4, STAC3, STAG2, STAM, STARD3NL, STAT1, STEAP4, STK17B, STK26, STK38L, STK39, STMP1, STOM, STRADB, STT3B, STX11, STXBP3, STXBP5, STYX, SUB1, SUCLA2, SUCLG2, SUCNR1, SUCO, SUDS3, SUSD6, SVBP, SWAP70, SYPL1, SYTL2, TAB2, TAF1A, TAF1D, TAF5, TAF7, TAGAP, TAMALIN, TANGO2, TARDBP, TAX1BP1, TBC1D15, TBC1D23, TBC1D4, TBC1D9, TBCCD1, TBCK, TBK1, TBPL1, TBX21, TC2N, TCAP, TCEAL4, TCEAL8, TCERG1, TCF12, TCF15, TCFL5, TCL1A, TCN1, TDG, TDP2, TDRD9, TECR, TEDC1, TENT2, TENT5C, TEP1, TERF2IP, TESC, TET2, TFDP1, TFR2, TGFB1I1, TGFBR3, THAP1, THAP12, THAP5, THEMIS, THOC7, THUMPD1, TIA1, TIGAR, TIGD5, TIMM23B, TIPARP, TLR1, TLR4, TLR5, TLR8, TM2D1, TM2D3, TM6SF1, TM9SF2, TMCC2, TMCC3, TMED2, TMEM106B, TMEM121B, TMEM123, TMEM126A, TMEM126B, TMEM128, TMEM14A, TMEM14C, TMEM151A, TMEM154, TMEM158, TMEM167A, TMEM167B, TMEM168, TMEM170B, TMEM176A, TMEM176B, TMEM181, TMEM200B, TMEM230, TMEM243, TMEM255B, TMEM263, TMEM267, TMEM268, TMEM272, TMEM33, TMEM41B, TMEM59L, TMEM63B, TMEM63C, TMEM64, TMEM69, TMEM71, TMEM86B, TMEM87B, TMOD1, TMX1, TMX3, TNFAIP6, TNFAIP8, TNFRSF12A, TNFRSF13B, TNFRSF17, TNFSF13B, TNFSF4, TNS1, TOB1, TOGARAM1, TOMM20, TOMM5, TOMM70, TOP2B, TOPBP1, TOPORS, TOR1B, TOX2, TP53, TP53BP2, TPD52, TPK1, TPRKB, TPST1, TRAK2, TRAM1, TRAPPC11, TRAPPC5, TRAPPC6B, TRARG1, TRAT1, TREML1, TRIB2, TRIM22, TRIM23, TRIM28, TRIM52, TRIM58, TRIM59, TRIML2, TRIT1, TRMT10C, TRMT11, TRMT13, TRMT1L, TRMT2B, TRMT61B, TRNT1, TRRAP, TSHZ1, TSNAX, TSPAN13, TSPAN2, TSPAN33, TSPAN5, TSPAN7, TSPO2, TSPYL4, TTC13, TTC14, TTC19, TTC7B, TUBB1, TUBB2A, TUBB3, TUBB4B, TUBGCP3, TVP23B, TXK, TXN, TXNDC16, TXNDC9, U2SURP, UAP1, UBA3, UBE2D1, UBE2E1, UBE2E2, UBE2E3, UBE2F, UBE2G1, UBE2Q2, UBE2W, UBE4A, UBL3, UBL5, UBLCP1, UBP1, UBQLN1, UBQLN2, UBR1, UBR3, UBR5, UBR7, UBTD2, UCHL3, UFL1, UFM1, UGCG, UGDH, UHMK1, UHRF2, UMAD1, UNC13A, UNC50, UNG, UPF2, UPF3A, UPRT, UQCRB, UQCRQ, USHBP1, USP1, USP12, USP16, USP18, USP38, USP9Y, UTS2, UXS1, VAMP3, VAMP7, VBP1, VCF1, VCPKMT, VGF, VIM, VMA22, VMP1, VNN1, VNN2, VPS37A, VPS4B, VPS54, VPS8, VRK1, VRK2, VRTN, VSTM1, VTA1, VTI1B, VWCE, WASHC4, WBP2, WDFY1, WDR11, WDR20, WDR26, WDR45, WDR45B, WDR47, WDR75, WDR87, WDSUB1, WHAMM, WIPF1, WLS, WSB2, WTIP, WWP1, XAF1, XK, XPOT, XRN1, XRN2, YBX3, YJEFN3, YOD1, YPEL5, YTHDC2, YTHDF3, YWHAG, YWHAQ, YWHAZ, YY1AP1, ZBTB1, ZBTB11, ZBTB16, ZBTB18, ZBTB2, ZBTB21, ZBTB34, ZBTB41, ZC3H12D, ZC3H7A, ZCCHC8, ZCCHC9, ZDHHC17, ZDHHC6, ZFAND1, ZFP36, ZFP62, ZMAT2, ZMPSTE24, ZMYM1, ZMYM4, ZNF101, ZNF117, ZNF12, ZNF121, ZNF136, ZNF14, ZNF140, ZNF143, ZNF146, ZNF195, ZNF200, ZNF205, ZNF217, ZNF227, ZNF23, ZNF260, ZNF264, ZNF266, ZNF267, ZNF281, ZNF292, ZNF302, ZNF304, ZNF320, ZNF329, ZNF354A, ZNF366, ZNF430, ZNF439, ZNF45, ZNF468, ZNF514, ZNF516, ZNF559, ZNF587B, ZNF595, ZNF600, ZNF623, ZNF639, ZNF644, ZNF646, ZNF652, ZNF654, ZNF655, ZNF687, ZNF700, ZNF708, ZNF763, ZNF776, ZNF780A, ZNF83, ZNHIT3, ZNHIT6, ZNRF3, ZRANB2, ZSWIM6, ZSWIM9, ZZZ3
Column: 41598_2025_4707_MOESM2_ESM.xlsx-GS_MM-Genes

Paper: PMC12219552 (part 1 of 2)
